Paper: PMC9629971
Gene lists read by software from the paper's tables and supplementary files (Rummagene). Names were converted to human gene symbols, whatever the organism studied; row order is not kept.

Column: jbc-25-366-s002.xls-jbc-25-366-s002-Unnamed_2
Caption: II gene mutations and whether they were considered targetable genomic alterations are described in **Supplementary Table 2**  Supplementary Table 2SNV/indel (AF ≥ 2%, depth ≥ 100×) (tier I–II)
Genes (22): APC, BRCA2, MEN1, CTNNB1, ESR1, KRAS, NOTCH1, CDH1, BRCA1, PTEN, GATA3, AKT1, ERBB2, CDKN2A, RB1, ERBB3, ATM, SMAD4, PIK3CA, RAD51D, TP53, MAX

Column: jbc-25-366-s001.xls-Ver1_panel-Supplementary_Table_1_Panel_gene_list
Caption: reference genome. A list of the genes included in each panel is provided in **Supplementary Table 1**  Supplementary Table 1Panel gene list
Genes (10): AXL, ALK, ABL1, AKT3, BRCA1, BRAF, APC, AR, AKT1, ATM

Column: jbc-25-366-s001.xls-Ver1_panel-Unnamed_1
Caption: reference genome. A list of the genes included in each panel is provided in **Supplementary Table 1**  Supplementary Table 1Panel gene list
Genes (10): CCND1, CDKN2A, CDH1, CEBPA, DDR2, CDK6, CDK4, ROS1, CSF1R, BRCA2

Column: jbc-25-366-s001.xls-Ver1_panel-Unnamed_2
Caption: reference genome. A list of the genes included in each panel is provided in **Supplementary Table 1**  Supplementary Table 1Panel gene list
Genes (11): ERBB4, ERBB2, ERG, ETV4, ETV5, EGFR, RET, EZH2, ETV1, ERBB3, ESR1

Column: jbc-25-366-s001.xls-Ver1_panel-Unnamed_3
Caption: reference genome. A list of the genes included in each panel is provided in **Supplementary Table 1**  Supplementary Table 1Panel gene list
Genes (10): FANCC, FANCA, FGFR3, FANCG, FGFR1, FLT3, FBXW7, FANCF, FGFR2, FGFR4

Column: jbc-25-366-s001.xls-Ver1_panel-Unnamed_4
Caption: reference genome. A list of the genes included in each panel is provided in **Supplementary Table 1**  Supplementary Table 1Panel gene list
Genes (10): GNA11, FOXL2, HRAS, GNAQ, JAK2, IDH2, GNAS, HNF1A, JAK1, IDH1

Column: jbc-25-366-s001.xls-Ver1_panel-Unnamed_5
Caption: reference genome. A list of the genes included in each panel is provided in **Supplementary Table 1**  Supplementary Table 1Panel gene list
Genes (10): MAP2K1, MPL, MET, JAK3, MLH1, MAP2K2, KDR, KIT, KRAS, MAP2K4

Column: jbc-25-366-s001.xls-Ver1_panel-Unnamed_6
Caption: reference genome. A list of the genes included in each panel is provided in **Supplementary Table 1**  Supplementary Table 1Panel gene list
Genes (10): NOTCH1, MYC, NPM1, NTRK1, MYCN, NTRK3, NRAS, PDGFRA, MTOR, NTRK2

Column: jbc-25-366-s001.xls-Ver1_panel-Unnamed_7
Caption: reference genome. A list of the genes included in each panel is provided in **Supplementary Table 1**  Supplementary Table 1Panel gene list
Genes (10): PIK3CA, PPARG, RAF1, RUNX1, RB1, PTEN, ROS1, PTPN11, RET, PIK3R1

Column: jbc-25-366-s001.xls-Ver1_panel-Unnamed_8
Caption: reference genome. A list of the genes included in each panel is provided in **Supplementary Table 1**  Supplementary Table 1Panel gene list
Genes (9): WT1, STK11, SRC, SMAD4, SMO, SMARCB1, TP53, TERT, VHL

Column: jbc-25-366-s001.xls-Ver2_panel-Gene_List
Caption: reference genome. A list of the genes included in each panel is provided in **Supplementary Table 1**  Supplementary Table 1Panel gene list
Genes (63): BTG1, AGO2, ALOX12B, CARD11, ARID5B, ARID2, BRD2, BCL2L1, ACVR1, BCL2L2, ATM, BCL2, BRIP1, AKT2, ASXL2, ATR, BABAM1, BRAF, CASP8, ATRX, AXL, AHNAK2, AR, BMPR1A, AKT1, B2M, BCL6, CARM1, AURKC, BIRC3, ARID1B, AXIN1, AKT3, BCL2L11, AURKA, BRCA1, CALR, AMER1, ABL2, ACVR1B, ADGRA2, ALK, BRCA2, ARID1A, BCR, BRD4, BBC3, BRD3, ANKRD11, BAP1, BTK, ARFRP1, ARAF, ABL1, BLM, APC, BCL10, AURKB, BARD1, BCORL1, ASXL1, BCOR, AXIN2

Column: jbc-25-366-s001.xls-Ver2_panel-Unnamed_1
Caption: reference genome. A list of the genes included in each panel is provided in **Supplementary Table 1**  Supplementary Table 1Panel gene list
Genes (67): DNMT3B, CEBPA, CBFB, EIF4E, CDKN1A, CDC73, CBL, CDK6, CHD2, EIF1AX, E2F3, CSF3R, DROSHA, CUL3, DNMT1, DCUN1D1, CDKN2B, CTNNA1, CREBBP, DAXX, CCNE1, CENPA, CCND1, DIS3, DUSP4, CDH1, BRAF, CHEK2, CDK8, CRKL, CDKN2A, CTCF, CTLA4, CDC42, CSDE1, EGFR, CD79B, CD274, CREB3L2, DOT1L, EIF4A2, CDKN1B, CIC, DDR2, CTNNB1, CDK12, CYLD, DNMT3A, CCND2, DICER1, EGFL7, CHEK1, CD79A, CDKN2C, CSF1R, CXCR4, CCND3, DDR1, CIITA, CD276, EED, CRLF2, CHD4, CDK4, EML4, DNAJB1, CYSLTR2

Column: jbc-25-366-s001.xls-Ver2_panel-Unnamed_2
Caption: reference genome. A list of the genes included in each panel is provided in **Supplementary Table 1**  Supplementary Table 1Panel gene list
Genes (63): ERCC4, FANCG, FLCN, ETV1, FOXL2, EWSR1, ERCC2, ABRAXAS1, ERBB4, ERRFI1, FGFR4, ERG, FH, EPHA5, FGF19, FGFR1, FGFR2, EPAS1, FANCC, FGF14, ERCC5, EMSY, FGF23, FOXO1, EPHA7, CCNQ, ERBB2, FGF10, FAT1, ERCC3, ETV5, FLT1, EZH2, FGF3, FGFR3, FRS2, EPHA3, FGF6, EP300, FAS, FANCA, ETV6, FLT4, FOXA1, FANCF, ETV4, EPCAM, FANCL, ELF3, EPHB1, TENT5C, ERF, FUBP1, FLT3, FANCE, FYN, FOXP1, ESR1, EZH1, FANCD2, FGF4, ERBB3, FBXW7

Column: jbc-25-366-s001.xls-Ver2_panel-Unnamed_3
Caption: reference genome. A list of the genes included in each panel is provided in **Supplementary Table 1**  Supplementary Table 1Panel gene list
Genes (69): INPPL1, H3C11, GABRA6, IGF1, KMT2A, INPP4B, HLA-B, HIC1, IGF1R, IL10, GATA6, HLA-A, HSP90AA1, H3-3B, JAK2, ID3, GATA1, H3C10, GATA3, H3C7, IDH1, IGF2, INSR, GREM1, H1-2, H3-5, HSD3B1, H3-3A, H3-4, H3C3, INHA, GATA4, H3C4, HOXB13, FGFR3, HNF1A, INHBA, IKBKE, GLI1, GNA13, HGF, IFNGR1, GPS2, H3C15, IKZF1, GNAS, HDAC9, H3C8, ICOSLG, IDH2, IRF2, INPP4A, H3C6, H3C13, GRM3, H3C2, GNAQ, GRIN2A, GNA11, H3C1, KRAS, GSK3B, HRAS, FUS, GATA2, H2BC5, GID4, H3C12, IL7R

Column: jbc-25-366-s001.xls-Ver2_panel-Unnamed_4
Caption: reference genome. A list of the genes included in each panel is provided in **Supplementary Table 1**  Supplementary Table 1Panel gene list
Genes (68): MLH1, MAP3K14, JAK1, MAX, MAP3K4, JUN, MSH3, MRE11, KEL, IRF4, KLHL6, MAP3K13, KMT5A, MAPK8, MBIP, MAGI2, MEN1, NPM1, KMT2C, MSH2, LATS1, MAP2K2, MPL, MSI1, MYC, MAPK3, JAK3, MAP2K1, MEF2B, IRS2, LMO1, MALT1, MDM4, KEAP1, MAP3K1, MDC1, MAGI3, KMT2A, MDM2, KRAS, LATS2, IRS1, KDM6A, MST1, MAP2K4, LZTR1, JAK2, KDM5A, MITF, KMT2D, LRP1B, LYN, KNSTRN, KDM5C, NRG1, MET, MSH6, KLF4, KMT2B, MSI2, KIT, MGA, MAPK1, KDR, MED12, MCL1, MST1R, MAPKAP1

Column: jbc-25-366-s001.xls-Ver2_panel-Unnamed_5
Caption: reference genome. A list of the genes included in each panel is provided in **Supplementary Table 1**  Supplementary Table 1Panel gene list
Genes (63): PARP1, MUTYH, NUF2, PIK3CB, MYD88, PDPK1, PGR, PIK3R2, PDCD1, PIK3CD, PDK1, NUTM1, PBRM1, NTHL1, PIK3CA, PIK3CG, NOTCH1, MYCL, PAX5, PALB2, NUP93, NRAS, PIK3R3, NOTCH3, MYOD1, PAX8, PHOX2B, PIK3C2B, NTRK2, NTRK1, PIK3R1, PAK3, NF1, PAK5, PDGFRA, NEGR1, NKX2-1, NKX3-1, PIM1, NFE2L2, PIK3C2G, NCOR1, NBN, PAK1, NTRK3, PLCG2, MYC, NFKBIA, NF2, NSD1, NPM1, PDCD1LG2, PAK6, PRKN, MYCN, MYB, NCOA3, NOTCH2, NOTCH4, PDGFB, PIK3C3, MTOR, PDGFRB

Column: jbc-25-366-s001.xls-Ver2_panel-Unnamed_6
Caption: reference genome. A list of the genes included in each panel is provided in **Supplementary Table 1**  Supplementary Table 1Panel gene list
Genes (65): RPTOR, RECQL4, RET, RANBP2, PMS2, PLK2, ROS1, PTPRT, PREX2, RAC1, PRDM14, PRKCI, RAD50, PMS1, PRSS8, RRAGC, PPP6C, PRKD1, PPP4R2, REL, PTEN, QKI, PRKAR1A, RECQL, RAD51, RAD52, RAF1, POLD1, PMAIP1, COP1, PRDM1, RHEB, RB1, RAB35, PPARG, RARA, RPS6KB2, RASA1, RAD51B, POLE, PRSS1, PPP2R1A, RELA, RHOA, RBM10, RAD51D, PTPRS, PTCH1, RICTOR, RPS6KA4, RAD21, PRKDC, RAD51C, PNRC1, RRAS, PTP4A1, PDGFRB, PTPRD, PPM1D, RAC2, PTPN11, RIT1, RNF43, RAD54L, RRAS2

Column: jbc-25-366-s001.xls-Ver2_panel-Unnamed_7
Caption: reference genome. A list of the genes included in each panel is provided in **Supplementary Table 1**  Supplementary Table 1Panel gene list
Genes (69): TAP1, SESN1, SOS1, SOX10, STAT5A, SLIT2, TAF1, SHQ1, RYBP, RUNX1T1, SNCAIP, SDHC, SRSF2, SUZ12, SPEN, SMAD3, ROS1, RSPO2, SUFU, STK40, SDHAF2, TRB, SESN3, SMO, SPOP, SS18, WHR1, SOX2, SYK, SRC, TRA, SMARCA4, SHOC2, SDHB, SPRED1, SOCS1, RSPO1, SDHA, SH2D1A, RUNX1, STAT5B, SLC45A3, STAG2, STAT3, TCF7L2, TMPRSS2, SPTA1, SMARCB1, SF3B1, STK11, SH2B3, SMARCD1, SDHD, SMAD4, ELOC, RXRA, SLX4, TEK, STAT4, RTEL1, SOX17, TAP2, SOX9, SMAD2, TCF3, SMYD3, SETD2, SESN2, TBX3

Column: jbc-25-366-s001.xls-Ver2_panel-Unnamed_8
Caption: reference genome. A list of the genes included in each panel is provided in **Supplementary Table 1**  Supplementary Table 1Panel gene list
Genes (41): TP53, TP63, TSHR, ZNRF3, YES1, NSD3, VHL, WT1, VEGFA, NSD2, ZRSR2, TSC2, TSC1, WWTR1, ZFHX3, TOP1, TMPRSS2, ZNF217, TP53BP1, YAP1, TRG, TOP2A, TNFAIP3, TET2, TRAF7, TNFRSF14, VTCN1, XIAP, XRCC2, TGFBR1, TGFBR2, ZNF703, UPF1, CCN6, TET1, TRAF2, TERT, ZBTB2, U2AF1, TMEM127, XPO1
